Source: Rummagene, which extracts columns of genes from supplementary tables. Genes are given as human symbols even where the study used another organism, and not in the table's order.

Genes (893): UBASH3B, GOLGA3, NDUFAF3, ANP32B, ATP6V1F, OGFR, TYMP, LRP1, SUPT7L, COG3, AARS1, SMAD4, CCDC43, REEP5, DUS3L, USP16, SNAPIN, NAAA, RIC8B, WDR74, ALAS1, TMEM41B, FAT1, TIMM8B, RAD18, SCD, DCAKD, MAPRE1, MRPL54, CEP55, ALB, HDHD3, MAOB, PARG, IPO13, MRFAP1, EMC6, API5, YBX1, DEF6, DCLK1, GDI2, FCHO2, TXNL1, NRIP1, ACTA1, TMEM263, SCO1, WDHD1, ANKRD50, INPP4A, MYD88, ETFB, BCL2L1, TMEM63A, CERS2, MRPS31, RANBP3, CLK2, VTA1, NHSL3, SMC3, PNPT1, PSMD6, RP2, PSMB10, OCLN, UBE3A, NARS1, CA2, UNC119B, BOD1L1, RAI1, WIZ, ALDH6A1, IDH2, CNN2, ALDOA, USP20, PSMG1, MYDGF, MOCS2, ERCC2, ATF7IP, ALCAM, DDX27, ITGB2, TCEAL4, ULK3, CCS, CAPN5, TUT4, CDCA3, COL5A2, INTS7, GPX8, CSTF2T, TBC1D23, ATL2, RANBP10, MICALL1, PRPSAP1, CPSF7, TPP2, NDUFC2, RNF114, PPP1CB, QSER1, MAP3K20, TAGLN2, TTF2, CDK4, WASL, FTH1, SLC30A7, CDC7, THAP11, NOC4L, MRPS18A, NACA, DHRS1, ENPP1, EMSY, CRYZL1, ACAA1, CPD, USP14, CDK17, SLK, RANBP9, NEDD4L, PKN2, ELP2, KATNB1, RBM14, WDR26, AP2B1, NDUFAF1, TMEM230, VCPIP1, CAPRIN1, COL1A2, KRT10, PSAT1, FMNL1, APEX1, BAIAP2L1, EMD, FAHD2A, SMAD2, MRPL45, NIPBL, CCT4, TONSL, GSTO1, UFM1, ATG4B, DDRGK1, LAS1L, CHMP2A, CERS6, PTPA, KLC4, TM9SF2, SLC39A14, GRPEL1, MOGS, TRIM5, INPPL1, WDR73, PEBP1, TRIM27, SCN7A, BROX, LIMD1, SMARCE1, POLR2A, WASHC5, ZMPSTE24, RDH13, TSLIG3B, CDC25C, PPP1CC, VAMP2, SGPL1, CSNK1E, NUP85, RWDD2B, UBE2V1, RAP1GDS1, MRPL50, ABCF2, CDC42EP1, NSRP1, MAEA, SCARB2, ACADSB, EIF1AD, EEA1, NUDCD2, PLEC, CSNK1A1, PEX19, GTF3C2, AURKB, LGMN, MAZ, CRYZ, METTL8, PHKG2, CCNE1, RPL21, UCK2, AHSG, PWP2, RHOT2, MDH2, SOD2, TCF12, TGFBI, MAP3K2, AKAP8, GC, TSPYL1, TRAF2, COL16A1, PEAK1, CDS2, UBE2S, ATP11A, SIRT1, NUTF2, SEC24B, MRPL32, FAM50A, TSLIG3A, PTPN2, ANXA1, CBL, PROSER2, PTER, GRB2, CRELD1, URB2, PPP6R1, EML2, SPR, NRM, SLIRP, SFN, CDC50A, TBP, GOLGA5, PYM1, STRN4, HGS, OSBPL9, TUBGCP3, COG5, MAP7D1, LRRFIP1, NUSAP1, ACSL4, DCTN5, ITGB6, KRT1, TEX264, GPR180, SF3B5, PHKA2, DPM3, NAMPT, RNH1, ARHGAP18, DICER1, SRGAP2, FLVCR1, WRAP73, GOLGB1, ARPIN, TACC1, CWC22, MYO1C, POLR2K, AASDHPPT, SUB1, SLC2A1, C1orf198, CTDP1, STARD3NL, KATNA1, NUDT5, CDR2, GOPC, ALDH1L1, RYR2, ZNF622, UGT8, CNN1, PYCR2, MED12, RLIG1, CLGN, SQLE, TASOR, PDE4DIP, SNRPD1, TKT, COG1, GSN, CELF1, RIPK2, RAB32, DYNC1I2, INTS8, XPNPEP1, DCAF13, RPLP1, HUWE1, ACTN4, FGFR1OP2, GFER, RBFOX2, WDR75, APOOL, CEMIP2, RPS7, SART3, FH, ARL6IP1, SERPINF1, LAP3, DHRS3, RAPH1, YWHAG, EIF2AK2, RPL35, H1-1, SLTM, CLPTM1, VPS16, DGKZ, CDK5RAP3, RBL1, MCM6, EIF3I, MOB4, RTF2, PKP1, OBSL1, PRAG1, EIF3M, VPS25, SLC14A1, CHMP6, UQCC3, BAIAP2, NUP42, CTSL, PDCD11, MED10, AFDN, KRT2, LASP1, TMEM9, NME2, VMA22, RABAC1, IQSEC1, ELP3, DFFA, EPB41L2, ACOT8, MESD, LRRC1, TNRC6B, YWHAQ, RAB12, CMC1, RFT1, NEDD8, PPIA, PCLAF, GNS, SND1, FERMT1, PEX14, STAT5B, PRCP, PITPNB, RPL22L1, WDR82, DOCK7, TRAPPC2L, ATIC, CD320, MCAT, VPS26B, MPHOSPH6, HIRA, STX10, RAVER1, PRKACA, LSM6, QDPR, CCDC22, GSS, ANAPC16, ARHGEF17, EIF1AX, CORO2B, BAZ1B, POLD3, ACY1, SMARCA1, PIAS4, CD44, ACAT2, TSSC4, NEK7, MBOAT7, CKAP2, CAMK2G, METTL13, USP15, KIFC2, KIF11, SPINT1, NAT14, RPS27A, ALDH2, HDAC3, AP2A2, FLYWCH2, KDM3B, PRP4K, DAZAP1, FEN1, LARP4, DDT, SNRPB2, C3, ARMCX1, LAMP1, RACGAP1, NRDC, INTS2, VTI1B, NME4, WDR45, JUP, TAF5L, TRMT1L, NSFL1C, CNDP2, ARID2, ISCU, INTS4, IMPDH1, YWHAB, PTPMT1, LTF, NBEA, B4GAT1, ESYT1, EIF2B5, TALDO1, MAOA, ZBTB40, RANGAP1, NEDD1, TSEN34, CD151, PHF5A, USP39, PTPN13, GOLM2, CBX5, VASP, CRTAC1, CWF19L1, RPL38, FHL3, ALKBH5, ABCA12, RGPD3, KRT6B, RAD50, GGCX, TWF1, CALB2, PPP1CA, GBF1, TPT1, CHID1, NAGK, RAD23B, FXR2, CAND1, SYNE2, ANKHD1, TGM2, AMMECR1, KIFC1, C1R, CAST, SMIM20, PUS1, BDH1, GNL2, CCNK, CNOT11, YPEL5, KNTC1, CHD4, BUB1B, TARBP1, PTPN12, CLNS1A, AZGP1, DYNC2I2, LARS2, IMP4, SH3PXD2B, NUMA1, NHERF1, NSMCE4A, DBN1, RPL5, ANK3, KHDRBS1, STAM2, ARMC9, MARK2, OTUD6B, UBA5, STEAP4, NUDT8, HMGCL, CES1, MYH11, PICALM, AURKAIP1, RPS27L, TOLLIP, CTR9, NADK2, CASP2, AFF4, KIAA1671, COPS3, KLC2, ZNHIT6, THOC1, ELF2, SUCLG1, RPAP3, G3BP1, SEC14L2, TCEA1, ARAF, GMPPA, TRIP4, NOL9, ATP2B1, MRPL37, SYNM, PEX3, SCAF1, GMNN, RIOK1, SHMT2, DCK, RANBP6, AHCYL1, LSM4, CCT5, ADH5, AKIRIN2, SUMO2, PACSIN3, ACOT9, MAP4K5, EGFR, MRPL35, RBBP8, ABCB6, SLC4A1AP, RBBP5, ORC2, TTC4, POGZ, CUX1, ARID1A, NEK2, RTRAF, F13A1, TRAPPC12, APLP2, PHLDB2, TSPAN6, GTPBP8, GPD2, UTP6, ETF1, MKI67, PIGO, USP7, VPS13C, COQ9, CDK5RAP2, TMUB1, CRNKL1, NDUFB5, ATP5F1D, THBS1, NHERF2, GUSB, ECI2, RIPK1, RTTN, CLPP, CIT, TRMT11, LCLAT1, PDLIM7, PFDN4, PGM2, SIX1, TRIM33, FDXR, UTP3, S100A4, TBL1XR1, SORBS2, RSAD1, ANXA8, PIP4K2C, MYO6, TRUB1, RASAL2, SERPINB3, ILKAP, ERAP1, TMEM209, GDF15, KDM1A, UBE2L3, RBM22, ARHGEF7, FADS2, GRHPR, POP1, ARL15, THOC2, OS9, FASTKD4, EPHB2, RRAGC, ELP5, HIP1R, VPS37A, SFRP1, BCL2L12, NOP58, ACTB, PRKAA1, A2M, CHKA, EIF3E, MBLAC2, SPAG5, LGALS8, GPATCH4, CAMK2D, COL6A1, SPRYD7, POSTN, BCL2L13, GALNT7, ATP6AP2, MTA1, BCKDHA, CFAP20, FKBP5, WDR1, MEA1, NUCB2, TNRC6A, STXBP4, PA2G4, ZC3H4, DIAPH3, GSTK1, RSL1D1, UBA3, KRT5, JMJD1C, COL14A1, SOAT1, PAFAH1B3, UBE2G2, RTKN, TRABD, SMU1, RBCK1, LTBP4, NXF1, FADS1, C4A, PTGES, TTI1, MACROD1, AAK1, SCRN1, NOP10, CFL2, PITRM1, TAF12, PTGES3, ATP6V1C1, KRAS, UBTF, SESTD1, DPYSL5, HELZ, WAPL, PDAP1, POLR3D, RAD54B, SLX9, FLNC, ATE1, RNF5, UBXN7, UQCC2, HASPIN, ANXA6, CHD1L, EXOC6B, RPP25L, PYCR3, MCM3, HMGB2, ASPM, WDR11, CUL4B, OCIAD2, YWHAZ, HMGB3, RBM5, PPM1H, TSPAN14, STX7, XPO6, PDLIM5, FAM91A1, TERF2IP, GIGYF2, ABI2, EHD2, NBAS, UQCR10, TIMM9, GORASP2, EIF6, ZNF281, CLINT1, CAPZB, TXNDC17, IMPDH2, YWHAE, HBS1L, TOMM6, UROD, MIS12, EEF1E1, TRAM1, CDC42BPB, ROMO1, CLK3, PRKAA2, RPL34, ECE1, AKR1B1, LIMK2, RBM25, ARL6IP4, BTAF1, ACOT7, DLG1, APOC3, FBN1, MRPL53, AGPAT1, SCARB1, KNSTRN, NEFL, SLBP, GNAI3, CSNK1D, EEF1A2, ABL1, NUP35, PDIA6, ATP5IF1, LSAMP, RPS27, JUND, SLC12A9, SETSIP, WDR47, GEMIN7, PHKB, LIPE, AKR7A2, DTX2, TMT1A, NUFIP1, HLA-B, SEC22A, MTCH2, TSC2, ITGA7, RAB11FIP1, GTF3C6, FNBP1L, LONP1, DPP3, UBE2T, PAAF1, ZC3H13, PRPS1, MSTO1, CKMT1A, TACC3, DNMBP, BLVRA, PCK2, SLC12A2, SPNS1, ERP44, MIA2, TBCA, DNAJC1, ALDH1A3, PSMC4, GLT8D1, NME1, MACROH2A1, PKP4, PGD, CAMKK2, FKBP4, SMARCD3, MON2, YWHAH, ITGA1, HAGH, OTUB1, POLR2L, QTRT2, SLMAP, LSM2, ANKLE2, F2, ORC3, TDRD7, ENAH, CYRIB, GUF1, KRT9, PLK1, TJP2, ZNF598, DPYSL3, C12orf57, HARS1, CHD3, HAUS5, SSBP1, BTF3, NCKIPSD, PPP3CA, MSLN, MTFP1, SKA1, MTX3, KRT14, RAP1B, TRIM65, SNX9, MIA3
Column: 41467_2025_57046_MOESM4_ESM.xlsx-Supp_Table_1_PEAK1_homodimer-Gene

Genes (729): SHPK, NDUFB5, ASH2L, GPATCH11, KRT10, MED20, TUBB2B, KEAP1, CBR4, OSBPL8, CABLES2, MSLN, SNAPIN, LIPE, AAMDC, METTL13, FASTKD4, SMARCD2, MYO5C, KRAS, RPAP2, SVIL, PZP, TGM2, RANBP10, FTO, MARCKS, NSMCE1, TBC1D23, MRPL20, ANKZF1, TUBGCP3, MAP4K5, ANXA3, CNOT3, GLB1, ECD, GCFC2, KMT2C, JMJD6, SOX9, SCG2, ERAP1, ANAPC4, UGP2, RSRC2, ABHD10, VRK2, PEF1, CASP2, PDPK1, ASPM, DDA1, PTBP3, UROD, C1R, TWF2, AHR, PRTFDC1, AURKAIP1, HIP1, MYDGF, COPS3, HID1, CDC7, TIMM8B, MEA1, GID4, INO80C, TUBB8, PPP1R12A, TRIM65, MLF2, EIF6, NBAS, PRPS1, FLOT1, LAMA4, POLR1E, TLL1, PAXBP1, OGDH, VIRMA, TTC19, MED24, SCFD2, SGF29, GFER, CPSF4, ALAS1, DMXL1, TYMP, ARFGAP2, ABCC4, RAD18, KLHL7, WDFY1, SAP30BP, COPS8, CLPTM1, KRT14, BPTF, CES1, GNE, CRK, SRP9, DECR1, NOP10, CAMKK1, RABAC1, LEMD2, ZFAND3, SMARCC1, GCC2, CHRAC1, NEDD8, PPP6R2, DHX29, CAMK2D, FH, MSTO1, ADGRL2, RTKN, SYNE2, BROX, FASTKD1, MAP2K1, ARFGEF1, PPIL4, PSMC3IP, GNAS, CD320, PPP3CA, GUSB, CDC25C, TIMM21, SEC24B, LIMK1, URB1, CLCN7, PEAK1, GPAA1, TIMM10, CMBL, DDX19A, TOX4, FBXO22, PRKAA1, IQSEC1, ZC3H13, CRELD1, TUT7, INTS4, GTF2F2, RBM12B, MAN2A1, NFKB2, TRAPPC2L, GIGYF2, PIN4, GPN1, RANBP6, TM9SF2, UBE2Q1, ALKBH2, HASPIN, SNX11, HIRA, TXNRD1, RPRD2, GUF1, SNRPB2, KDM2A, GRPEL2, BUB1B, RTF2, ACSL4, NUFIP1, MTCL2, SIPA1L3, GAA, GC, FPGS, HSDL1, TAB1, GHDC, ASRGL1, PARG, GPKOW, MED1, KIF20A, NEMP1, REEP4, WDR70, DHX40, RTTN, RAD50, GSN, CHCHD6, RECQL5, CERS2, NANS, EIF2A, STUB1, SLC27A1, PROS1, IL18, SORD, TRAPPC4, SMG6, DCAF1, DNAJB5, ZNF185, FLRT2, GSTM1, KRT2, LIMA1, DNAJC1, LAGE3, COMMD3, SUDS3, TTC12, YWHAH, DCN, MYD88, COQ9, TMEM205, GOLGA2, SASS6, LAMA3, PPP4R2, SENP1, PPM1B, ABCA12, SFRP1, ISCA1, GID8, SDF2L1, RLIG1, MED10, GATD3, AAK1, QRICH1, SFN, AZGP1, CDK4, TSC22D1, COL16A1, TONSL, S100A13, COPS4, ABCF3, TMEM43, PLRG1, LSM1, SUCLG1, STX6, SMARCA4, VANGL1, ADAM10, SKIC2, DPP4, ATOX1, NEK2, LSG1, SMYD5, PDSS1, PSMB5, SGPL1, TSPAN3, C11orf98, UGT8, HOXB9, CREB1, RMND5A, STK11IP, MACROH2A1, EML2, PRKAB1, PCM1, SPAG5, KRT9, SLC39A14, SMARCE1, MRM2, UBE2L3, FAF1, MIS12, LRRC14, PPOX, MEAF6, RPL7L1, MED25, EGFR, KIFBP, ANKHD1, CHMP1A, PGM2, AK3, KYNU, RASSF2, KGD4, PVR, NSL1, PNP, TRMT61A, FBXO2, YWHAZ, OBSL1, USP20, SPNS1, DGKA, RBBP5, FBXL12, ACOT13, GTPBP10, ESD, STK3, SMARCD1, MAD2L1, FKBP10, MAP3K2, EPHA4, CYCS, NUSAP1, EIF3E, TGFBI, PDK1, PSMB10, CHCHD4, NEK9, RNF167, PPP2R5D, GMNN, KCTD5, LMNB2, ACAT2, MACROD1, EPHX1, MTMR14, MRPL14, ARHGAP35, SIRAL1, MASTL, ARHGAP1, MRPS31, CNOT11, HLA-DRB1, OTUD4, SRSF9, FAT2, KIF20B, SPAG9, CRAT, YWHAQ, WAPL, GPN3, ELOC, SLC25A20, SERPINA1, CAMK2B, THNSL1, CHID1, RPF1, EIF5B, ASAP1, POLR1D, UFSP2, USP11, NAA38, MAEA, FKBP5, CNN2, SNX12, VEZF1, CHAF1B, PDS5B, HSPB7, CPS1, HSP90AA1, TOMM6, PEX16, PPAN, INTS6, ADNP, KRT6B, HSPA6, PRAG1, EIF2AK2, GATD1, TSN, SLC20A2, COG8, DYNC1I2, PODN, CD44, TM9SF4, NID1, WDR1, UNC119B, GSTO1, ECHDC3, RAPH1, GNAI3, P4HA2, TUBGCP6, PTGES, ANXA1, THOC5, SPRY4, ILK, RRM2, NTHL1, GLT8D1, TIMCC, SDR39U1, FARP1, MED31, CALB2, PFDN4, CIT, ERMP1, THOC7, SPC25, TTN, AGR2, RBPJ, ASB6, ARL6IP1, ARL15, CASP4, TMEM256, PNO1, DIAPH3, DEGS1, VPS45, POLR2H, P4HA1, ATF7IP, SLC30A6, DHRS7, GATC, VPS29, VRK1, ICE1, HDAC3, CAMK2G, PISD, CCNK, NDUFAF1, VMA22, HIBCH, FIBP, SEC22A, ITGA6, PMPCA, EIF3J, SCRN1, ATP2B4, SLC12A9, MPZL1, CDC42EP1, ABHD12, RRAGC, PYCR3, PET100, ECT2, RBM12, NVL, PPP1R10, PLXNA1, FGFR1OP2, FLYWCH2, BDH1, SLC1A3, PNPT1, STRIP1, TMEM41B, DPYD, CSTF2T, VPS37A, ITGB6, LAP3, YWHAB, NUDT2, MRPL49, CCNE1, NHSL3, CMC1, ARHGAP18, PRP4K, ZNF462, SELENBP1, RANBP9, SMIM20, NEXN, SPRYD4, MEAK7, DBT, PSMG1, BRD8, CRKL, TMX2, DHX35, KIF2C, CSNK1A1, MRPS18A, NACC1, MLH1, SPINT1, VAMP2, PRKAR2B, APP, MED17, GOLGA5, DMD, DSN1, NHERF2, NIPBL, TTI1, EEF1A2, DDX50, EMSY, TMLHE, EXOC2, CHD3, ECSIT, SPOUT1, SNRPA, CDC23, LACTB2, EXOC8, GOLM2, RPS23, NDUFB6, WTAP, LGMN, DAZAP1, NRIP1, PRPF3, ZNF281, POLR2G, ALDH1L1, FNBP1, EZR, DMAC2, PKP2, MESD, VTI1B, ARGLU1, PTRH1, CCDC50, DENND4C, MAP3K20, RSL1D1, EXOC6B, SIX1, SDAD1, GTF2H4, FANCA, INF2, RGPD3, FBXL20, MEMO1, YIPF3, BUD13, SLC25A25, VAPB, CAST, PDAP1, DHRS1, AP3M1, SETX, NAMPT, TENT2, LSM7, TOP2A, LRRC1, CPE, COL5A2, PCCB, DHFR, SERPINB3, CDC50A, YWHAG, DNAJB4, MOV10, LRRC8D, OGFOD1, ECE1, METTL8, STX16, DAG1, PGAM5, CNPY3, NUP42, GCSH, PLEKHO2, KDM1B, COL1A2, ERBB2, BLVRB, UCHL3, USP13, GTF3C2, SLC5A6, TYW3, IARS2, EIF1AX, GTPBP3, MPHOSPH6, TRIP11, ARMC1, NLE1, KRT1, HNRNPLL, NCEH1, SMG5, PKP1, PTMA, LEMD3, BCL2L12, ARHGEF7, RPL29, POP1, EIF4A2, SEC24A, BRAT1, GALNT7, PPM1A, WFS1, MBOAT7, SIAH1, UBR4, EIF1B, CDH2, DDRGK1, UBE2G2, AGAP1, APOC3, NFU1, MTCL1, API5, YWHAE, MTA1, ZNF787, EEA1, LAMTOR2, RACGAP1, FHL3, DRAP1, NRBP1, RP2, RBM5, DNPH1, AFF4, STARD3NL, TAP2, EEFSEC, TPM1, YTHDF1, NARS1, LASP1, MPHOSPH8, SPG21, OPA3, TRIM33, TRUB1, EPDR1, MRPS21, ARMC9, SRXN1, CHD1, FOSL1, PAFAH1B3, HSPA2, CCDC85C, PCNP, AHCYL1, SUMO2, PIGO, ERC2, TMEM201, SF3B4, ITSN2, HS2ST1, PLOD1, MRPL32, UBE2V1, NAGA, FCSK, GATAD2A, RAB3D, SEMA3C, TMUB1, GDF15, EPHB2, DCAF13, SKA3, NCBP1, PI4K2A, PBRM1, LRCH3, PTGFRN, STXBP4, SCP2, SCN7A, DNAJB11, ATP6V1A, XPNPEP1, CWF19L2, JMJD1C, FADS1, INTS9, TMEM192, TNC, ZC3HC1, RSAD1, SMAD4, NEFL, HINT2, HPS6, CSPG4, B4GAT1, BBX, MSRB2, LSAMP, ENPP1, ZC3H4
Column: 41467_2025_57046_MOESM4_ESM.xlsx-Supp_Table_1_PEAK2_homodimer-Gene

Genes (768): HIBCH, ERGIC2, FLYWCH2, CSPG4, TRIP4, KIFBP, COL6A1, ADGRL2, UGT8, BANF1, SLC30A6, USP13, FNBP1L, RPL35A, YWHAQ, JPT1, NCBP2, SNRPA1, PCCB, IST1, ATP5IF1, PPIL4, LMNB1, MRPL42, RPL6, RALB, NACC1, IDH2, TMTC3, NDUFS1, SHCBP1, LAGE3, CUL4B, MYO1D, ABCF1, LARS1, RAB3GAP1, NUF2, RNF5, GMNN, UBA2, RPS13, RPL7A, SPINT1, PSMD6, RPS4X, DBI, NME7, PLXNA1, BAP1, SLC25A11, PNPT1, METTL13, TTF2, TCEA1, TPM4, SDHA, CAMK2B, SLIRP, ELOVL5, RBM28, PGAM5, SRPK2, LIMK2, TRAPPC2L, RBL1, PSMD1, PPP1CB, NOL9, NCSTN, DNAJB1, HSPA4, SIRAL1, PTRH1, GM2A, MARK3, SOD2, SLC4A1, ACADSB, CREB1, UBR4, NUSAP1, MACROH2A1, NHERF1, GABARAPL2, PRKD3, MAP7D1, HSP90AB1, SETX, IDI1, MFN1, TANGO6, RPL27A, DCLK1, TOMM34, TYK2, NDE1, RPL3, PTGFRN, KARS1, KGD4, RANBP9, NUDC, EPHA2, ANXA8, ADISSP, ADPRS, PPP5C, FOSL1, SLC1A3, CRK, WDR33, IMP4, RPL34, EPRS1, AIFM1, UBE2S, GRN, FBXO30, TTLL12, DENND4C, JMJD1C, ZYX, COL16A1, MBLAC2, VANGL1, ZBTB10, EHBP1L1, HSPA5, FAM8A1, GID8, IQGAP1, SMIM20, TIMM8B, MED1, SFPQ, COMMD3, POSTN, EML2, KNL1, TSPYL1, PEPD, CSRP2, NONO, RFC3, SQSTM1, RPS18, CHCHD2, RPS17, IPO11, TANC1, EXOSC4, CNIH4, ALKBH2, LAMA4, NCLN, RMND5A, SLBP, C1R, HIP1, RPF1, OSBP, CAP1, CTR9, SRXN1, SMARCD3, MARCKS, NSA2, TONSL, ANKHD1, NUCLEOLIN, PSMA1, WDR1, ARL8A, TRIM27, NBAS, RPS3A, YBX1, S100A4, DDX1, ITCH, EIF1B, POLR1E, GRB2, NSUN5, APOC3, SWAP70, ACSL4, FLRT3, YTHDF2, YIPF3, TTC4, GALNT1, PKM, GMFG, MAPKAP1, ABHD12, CAPZA1, MKLN1, ADNP, CDC16, PHLDB2, TSLIG3B, ARID1A, RBBP5, CDK4, MED10, TENT2, TIMM10, GHITM, SLC25A10, UGP2, DNAJB5, APOE, CDK5RAP3, MGAT2, DNAJA1, CSE1L, PVR, MCAT, HADHB, LAMA5, HSPA6, NENF, EIF2B2, EIF5B, DARS2, SLC25A3, DHX15, ABHD10, SLC2A1, IL18, NSFL1C, PPAN, RPS10, MICU1, LIMK1, NPC2, ECSIT, MSLN, RPL28, B4GAT1, SIAH1, ELP3, CAMK2G, CHTOP, PHGDH, CHMP2A, MAPK9, CPT1A, RIOX1, DNAJB4, CPSF4, KATNB1, UBFD1, CEP97, CCT4, H1-4, NUP35, TMEM192, PPP1CA, NEDD4L, STEAP4, ARID4A, EMC6, TMT1A, SPR, EIF2S3, SLC16A1, EIF3D, PLK1, PDS5B, RPL11, CCT7, EIF2A, TYMP, RBM25, LEMD2, LAS1L, PAF1, PSMD3, ARFGAP2, PIP4K2B, SF3B4, GUSB, LEMD3, HSP90AA1, FPGS, PKP4, GAA, METTL8, MYO5A, CDR2, HNRNPLL, TBC1D5, ZRANB2, PLOD3, CBX8, SMC3, RAB32, SYNM, RNF114, PARN, PSMB5, STUB1, ODF2, RPS11, NCAPG2, AAMDC, TMPO, PYM1, YWHAH, CRYZL1, CCNH, COX17, KDM1B, FLOT1, SNX11, RPL13A, RANBP6, LYN, AP2A2, PXN, POP1, GDF15, ALAS1, ARMC9, HMGB3, CCT5, NCBP1, TRMT2A, PRDX1, HTATIP2, COQ9, TMF1, ANXA3, VCL, ARPIN, MAP3K20, CNOT11, MIA2, TNC, TXNRD1, PSMD5, HDDC2, RABAC1, FUBP1, IARS2, AACS, BCL2L12, TIMCC, QDPR, CLGN, YARS1, EEF1D, IARS1, CKAP4, EHMT2, OTUD4, SGPL1, WDR70, CUX1, RPS3, CHCHD3, RANBP10, TLL1, NOP58, DICER1, NAT14, RPL21, INO80C, SYNE2, CMPK1, USP9X, SPNS1, RPL17, CDK2, EIF2AK2, GPKOW, ELOC, OCIAD2, ZNF24, WDR75, CFL2, MCM3, NPLOC4, ATAD3A, TCP1, WDR26, CCNT1, SUCLG1, LMOD1, PKP3, XPNPEP1, RPL10A, ACSL1, HELZ2, PRRC2B, SLC30A7, PRKAR2B, PFDN4, CAMK2D, INPP5K, GTPBP10, DDAH1, NEMP1, TRMT61A, CORO7, NDUFAF1, LPGAT1, TMSB4X, CKS1B, CLCN7, TIMM21, MPHOSPH6, TYW3, PRKDC, YWHAB, PDPK1, IPO13, FDPS, MRFAP1, ACAD11, MRPL32, CORO2B, SEC14L2, DYNC2I2, VAPA, EZR, PWP2, C12orf57, HSPA8, KIF3A, PARG, RLIG1, AKR7A2, GCC2, CAMKK1, MAMDC2, ARHGEF7, WDR6, TRADD, CIT, RUVBL2, TRIM65, H1-1, MED15, FASN, HSDL2, TTC12, RAD50, ANXA11, FH, VPS16, MRPS21, SOAT1, ATP1A1, PIGG, HUWE1, GLT8D1, INTS4, TOP2B, NDUFB5, PRAG1, POLR1B, CHD1, MYADM, NRDC, FAM91A1, SUPT7L, UBA52, COL6A2, AAK1, RPS7, MOV10, SLC25A4, PRUNE2, NDC80, SLC20A2, ASPM, RPS14, LIPE, ECD, DDX19A, SLC4A1AP, GNAI3, CBS, PLAT, SMC2, MAD2L1, NAP1L4, TWF2, EIF3I, ATP5PB, MBOAT7, TPPP3, ITPR2, DYNC1H1, PPP1CC, GART, AKAP8L, BRD8, HSPD1, CEP85, CERS2, OGDH, JPH1, DEF6, YWHAZ, AURKAIP1, AOC3, DHX29, POLA2, YPEL5, PELO, MAP3K2, LIMCH1, RECQL5, DHFR, NSUN6, MAEA, TRA2A, CEP250, SDF2L1, VPS26B, TMEM223, PEAK1, OBSL1, HSPB7, THOC7, RPAP2, PTER, PUM3, TTC38, AGAP1, CTTN, HSPA9, ATP2A2, ALG1, ATF7IP, TSPAN3, LIMA1, INTS9, NOP10, SMC4, TM9SF1, MYBBP1A, KEAP1, RPL23A, RFK, CCNK, CDC50A, BCAP31, TOP2A, AK1, RPL15, PARP1, RPL32, HDAC6, FAF1, MYH9, MED31, NPM1, TIPIN, DCD, CDC7, DGKA, LTA4H, NHSL3, MEAF6, CDC42BPB, RSL1D1, TMEM65, TUBB8, C11orf68, CLP1, FXR2, DDX24, FAM168A, RPL38, PKN3, TPP1, REEP4, CUL2, NMI, KHSRP, UTP6, TBP, SELENOS, DHRS1, ZNF598, TOMM6, ZNF622, EIF6, CLU, SFRP1, NEK2, ERO1A, DMD, GNS, SQLE, HSPA1A, OGFR, ELF2, MTA1, POGLUT3, LYAR, DIPK2A, ERAP1, VEZF1, TSPAN6, ICE1, UTP4, MANF, AK4, ZFAND3, LSAMP, TTC1, RHOG, RDH13, UNC50, SMG5, VRK1, NELFB, DOP1B, CMBL, VPS13C, PSPH, GCNT1, RPL5, RPL8, ZC3H4, PPP2R1A, RPL27, NCEH1, EEF2, AKAP12, TEX264, DNAJC3, PDCL3, ARMC1, GC, RAP1B, ASH2L, RPS27L, SDAD1, KYNU, IMPDH2, GBA3, ADPGK, PYCR3, B3GAT3, GLYR1, MAN2A1, RAB6A, CWC15, DSTN, SHMT2, HTT, VAPB, ENOPH1, DNAJA2, USP7, GID4, RPS27, DPYD, CTPS1, FBXO45, EIF4A2, DSP, SPG7, LGMN, DARS1, ATP6AP2, CUTA, RBCK1, SRSF5, FBXL20, TRIOBP, GLB1, TUBGCP6, DAG1, EPHA4, MTERF1, CCT8, BUB1B, ECE1, CDK9, RPS20, VPS37A, RAD23A, ALDH1A1, DYNC1LI2, ARF5, OCLN, RPL35, ASAP1, YWHAE, NSMCE4A, MRPL34, GSTM1, CHCHD4, CCNE1, P4HA2, RPS8, RPL22L1, PITRM1, CREBBP, CASP2, LRPPRC, LSG1, SFN, PRKAA1, MIER1, APPL1, INF2, DRAP1, ANAPC10, DHX40, SMARCD2, CAAP1, ANKLE2, ZHX3, RPL29, MACROD1, CALB2, HNRNPU, CDC27, ARPC2, COPS8, GCSH, GTF3C6, STX17, YTHDF3, HNRNPK, THRAP3, MTERF4, RPL18A, IP6K1, YWHAG, CES1, NUP42, STOML2, PJA2, NME2, EPHB2, RPL26L1, TMEM41B, EEF1A1, RBM3, TMEM256, VASP, TKT, URB2, IRS4, SMC1A, EFL1, PDCD4, NLE1, NAAA, PRKAA2, PROSER2, CD44, ACTN4, PPP1R2B, RBM4B, RPL13, VPS4B
Column: 41467_2025_57046_MOESM4_ESM.xlsx-Supp_Table_1_PEAK_heterodimer-Gene

Paper: PMC11845518
